Paper: PMC11458528
Gene lists read by software from the paper's tables and supplementary files (Rummagene). Names were converted to human gene symbols, whatever the organism studied; row order is not kept.

Column: Table_1.docx-3-Target
Genes (147): ABAT, ABCC1, ABCG2, ACACA, ACADM, ACHE, ACLY, ACOX1, ACP3, ADIPOQ, ADRA1A, ADRA2A, ADRA2B, ADRB1, ADRB2, AKR1B1, AKT1, APOD, APP, ATP5F1B, BACE1, BAX, BCL2, BIRC5, CA2, CASP3, CAT, CAV1, CCL2, CCL5, CCNA2, CCNB1, CCND1, CD40LG, CD44, CDK1, CDK2, CDK4, CHRM2, CHRM3, CHRM4, CHUK, CLDN4, COL1A1, COL3A1, CTSD, CXCL10, CXCL11, CXCL8, CYCS, CYP19A1, DPEP1, DPP4, DRD1, DRD2, DRD5, ECE1, EIF6, ESR1, ESR2, F3, F7, FABP5, FASN, FN1, GABRA1, GJA1, GOT1, GSTM1, GSTP1, HADHB, HAS2, HIF1A, HMGCR, HMOX1, HPSE, HSF1, HSP90AB1, HSPA5, HSPB1, ICAM1, IER3IP1, IFNG, IGF2, IGFBP3, IKBKB, IL10, IL1A, IL1B, IL2, IL4, IL6, IRF1, LDLR, LTA4H, MAOA, MAOB, MAPK1, MET, MMP1, MMP13, MMP2, MMP9, MTTP, MYC, NCF1, NFATC1, NFE2L2, NOS2, NOS3, ODC1, OLR1, OPRM1, PARP1, PCNA, PKIA, PLAT, PLAU, POR, PPARG, PPP3CA, PRKCA, PRKCB, PSMD3, PTGER3, PTGES, PTGS1, PTGS2, PYGM, RAF1, RASA1, SELE, SERPINE1, SLC2A4, SLC6A2, SLC6A3, SLC6A4, SOD1, SPP1, STAT3, SULT1E1, TDRD7, THBD, TNF, TP53, TYR, VEGFA

Column: Table_1.docx-4-Target
Genes (138): ABCC1, ABCG2, ACACA, ACHE, ACLY, ACOX1, ADIPOQ, ADRA1A, ADRA2A, ADRA2B, ADRB1, ADRB2, AKR1B1, AKT1, APP, ATP5F1B, BACE1, BAX, BCL2, BIRC5, CA2, CASP3, CAT, CAV1, CCL2, CCL5, CCNA2, CCNB1, CCND1, CD40LG, CD44, CDK1, CDK2, CDK4, CHRM2, CHRM3, CHRM4, CHUK, CLDN4, COL1A1, COL3A1, CTSD, CXCL10, CXCL11, CXCL8, CYCS, CYP19A1, DPEP1, DPP4, DRD1, DRD2, DRD5, ECE1, ESR1, ESR2, F3, F7, FABP5, FASN, FN1, GABRA1, GJA1, GOT1, GSTM1, GSTP1, HAS2, HIF1A, HMGCR, HMOX1, HSF1, HSP90AB1, HSPA5, HSPB1, ICAM1, IER3IP1, IFNG, IGF2, IGFBP3, IKBKB, IL10, IL1A, IL1B, IL2, IL4, IL6, IRF1, LDLR, LTA4H, MAOA, MAOB, MAPK1, MET, MMP1, MMP13, MMP2, MMP9, MTTP, MYC, NCF1, NFATC1, NFE2L2, NOS2, NOS3, ODC1, OLR1, OPRM1, PARP1, PCNA, PKIA, PLAT, PLAU, POR, PPARG, PPP3CA, PRKCA, PTGER3, PTGES, PTGS1, PTGS2, PYGM, RAF1, RASA1, SELE, SERPINE1, SLC2A4, SLC6A2, SLC6A3, SLC6A4, SOD1, SPP1, STAT3, SULT1E1, TDRD7, THBD, TNF, TP53, TYR, VEGFA

Column: Table_1.docx-5-name
Genes (86): ACACA, ACHE, ACLY, ADIPOQ, AKT1, APP, BACE1, BAX, BCL2, BIRC5, CASP3, CAT, CAV1, CCL2, CCL5, CCNA2, CCNB1, CCND1, CD40LG, CD44, CDK1, CDK2, CDK4, CHUK, COL1A1, COL3A1, CXCL10, CXCL11, CXCL8, CYCS, CYP19A1, DPP4, ESR1, ESR2, F3, F7, FASN, FN1, GOT1, HIF1A, HMOX1, HSP90AB1, HSPB1, ICAM1, IFNG, IGF2, IGFBP3, IKBKB, IL10, IL1A, IL1B, IL2, IL4, IL6, MAPK1, MET, MMP1, MMP2, MMP9, MYC, NCF1, NFATC1, NFE2L2, NOS2, NOS3, PARP1, PCNA, PLAT, PLAU, PPARG, PPP3CA, PRKCA, PTGES, PTGS1, PTGS2, RAF1, SELE, SERPINE1, SOD1, SPP1, STAT3, SULT1E1, TNF, TP53, TYR, VEGFA
